Gene lists read by software from the paper's tables and supplementary files (Rummagene). Names were converted to human gene symbols, whatever the organism studied; row order is not kept.

Genes (22): CACNA1A CACNA1C CACNA1D CACNA1E CACNA1F CACNA1G CACNA1H CACNA2D4 CACNB2 KCNA4 KCND2 KCNMA1 SCN1A SCN2A SCN3A SCN7A SCN8A TRPC3 TRPC6 TRPM2 TRPM7 TRPV1
Column: CN-20-1834.nxml--Unnamed_0
Caption: **2**  Genes related to ASDCalcium Channels and Calcium Channel Subunits Implicated in ASDCACNA1ACACNA1CCACNA1DCACNA1ECACNA1FCACNA1GCACNA1HCACNA2D4CACNB2Sodium Channels Implicated in ASDSCN1ASCN2ASCN3ASCN7ASCN8APotassium Channels and Potassium Channel Subunits Implicated in ASDKCNMA1KCNA4KCND2Transmembrane Receptor Genes Implicated in ASDTRPM2TRPM7TRPC6TRPC3TRPV1

Paper: PMC9886809
